Gene lists read by software from the paper's tables and supplementary files (Rummagene). Names were converted to human gene symbols, whatever the organism studied; row order is not kept.

Genes (832): ABCA7, ACAN, ACBD3, ACKR2, ACKR3, ACO1, ACSL4, ACTR6, ACVRL1, ADA, ADAM12, ADAM19, ADAMTS20, ADAMTS6, ADAMTSL4, ADAP2, ADCY7, ADGRG6, AFAP1, AFF1, AIF1L, AK5, AKR1A1, ALDH3B1, ALDH8A1, ALPL, ALPP, AMIGO2, AMPD2, AMZ1, ANGPT4, ANGPTL4, ANK2, ANKRD13A, ANKRD24, ANO1, ANPEP, ANTXR2, ANXA4, AP5B1, APBB1IP, APLP1, APOBEC2, APOC1, ARFGAP3, ARHGAP24, ARHGAP31, ARHGEF16, ARHGEF2, ARHGEF7, ARL6IP5, ARMC8, ARNT, ARSK, ASAP3, ASCL2, ASIC1, ASS1, ATF6B, ATG4C, ATOH8, ATOSB, ATP2B1, ATRN, ATXN2, B3GNT7, B4GALT3, B4GALT4, B4GALT7, BAIAP2L1, BCAR3, BEAN1, BGN, BIN2, BMP2K, BNIP2, BOC, BOD1, BPNT2, BRICD5, BTBD1, BTRC, C1QTNF12, C1QTNF6, C1orf115, C2CD2, C2orf72, C8G, CA2, CALD1, CALHM2, CAPN6, CARD16, CARD6, CASTOR1, CAVIN4, CBL, CBLB, CBX3, CCNE1, CCNT1, CCR1, CCSAP, CD200, CD46, CD55, CD7, CDC42EP1, CDC42SE2, CDK17, CDK19, CDK7, CEACAM1, CENPX, CEP44, CFAP298-TCP10L, CGA, CGB1, CGB2, CGB3, CGB5, CGB7, CGB8, CHMP1B, CHRM5, CHRNE, CHST10, CHST11, CHST2, CHST7, CHSY1, CILK1, CILP2, CISH, CKAP4, CLDND1, CLEC7A, CLN5, CMKLR2, CMTM3, CNPY2, CNTNAP3, COASY, COL15A1, COL27A1, COL4A1, COL5A2, COPZ2, COQ10B, CORO2A, COTL1, COXFA4L3, CPED1, CPM, CPT1A, CPXM1, CRABP2, CRAT, CRCT1, CRYAB, CRYBG3, CSF2RB, CSGALNACT1, CSGALNACT2, CSH1, CSH2, CSHL1, CSMD1, CST1, CTAGE6, CTSA, CTSL, CTSO, CTTNBP2NL, CXCR4, CXCR6, CYP11A1, CYTH3, DAW1, DCP2, DDIT4, DDX47, DEFA1, DENND2D, DENND5B, DEPDC7, DHRS3, DIO2, DIP2B, DIPK1B, DIXDC1, DLAT, DLX5, DNAJC30, DNASE1L1, DNM2, DOCK11, DOCK5, DOP1B, DPEP1, DSEL, EBI3, EDEM2, EDNRB, EEF1A2, EFNA1, EFNA4, EFNB1, EGFL7, EHBP1, EIF2AK2, EIF4G3, ELF4, ELMO1, ELOVL2, ELOVL5, ENDOU, EPAS1, EPOR, EPSTI1, ERBB2, ERGIC1, ERRFI1, ERVW-1, ESAM, EXOC5, EXTL3, EYA3, FAM110B, FAM117B, FAM78A, FAM8A1, FANCE, FAT2, FBLN1, FBXL20, FBXO9, FCHSD2, FDX1, FERMT2, FES, FGFR1, FGFR3, FGFRL1, FHOD3, FIGNL2, FKBP2, FKBP7, FLT1, FLT4, FMR1, FN1, FOS, FOXJ3, FRMD4A, FRYL, FSTL3, FYB1, GAA, GALK1, GALM, GALNT1, GALNT3, GALT, GATA2, GCH1, GCM1, GCN1, GCSH, GDF15, GFPT2, GGCX, GH2, GJA5, GJB7, GLA, GLCE, GMIP, GMPPA, GNAL, GNE, GNG12, GNG4, GNL3, GOLT1A, GPATCH11, GPC4, GPN1, GPR107, GPR132, GPR146, GPR150, GPR32, GPT2, GPX3, GRAMD1B, GRB2, GRK3, GRK4, GRK5, GRPEL2, GSTA3, GSTA4, GTF2A2, GTPBP2, GYS1, H2BC4, H4C11, H6PD, HAGHL, HAPLN3, HBZ, HDAC2, HEATR5B, HEG1, HERC4, HIP1, HLA-G, HMGN3, HPGD, HPN, HPSE, HS3ST3B1, HTRA1, HTRA4, HUNK, ICAM3, IDH1, IDH2, IFI30, IFNAR1, IFNAR2, IGF2, IGFBP2, IGFL3, IGSF3, IGSF8, IL10RA, IL1R1, IL1RAP, IL20RA, IL2RB, IL6ST, IMPA2, INHA, INPP5B, INPP5F, INTS10, INTU, IPO9, IQSEC1, ISM2, ITGA1, ITGA5, ITGB1, ITGB8, ITLN1, ITM2B, ITPR2, ITPR3, ITPRIP, ITSN2, IWS1, JADE3, JAK1, JAZF1, JKAMP, KANK4, KBTBD7, KCNE5, KCNK4, KCTD10, KCTD12, KIAA1143, KIAA1671, KIF3B, KISS1, KISS1R, KLHDC10, KLHL5, KPNA6, KPNB1, L2HGDH, LAIR2, LAMA4, LBP, LDLRAD3, LEP, LGALS1, LHFPL6, LIFR, LIG3, LLGL1, LMAN1, LNX2, LOXL1, LPCAT2, LRRC15, LRRC3, LRRC32, LRRC8C, LSG1, LTF, LTN1, LVRN, LY6K, LZTS1, MAGED4B, MAMDC2, MAN1A2, MAP7D3, MAPK12, MAPK9, MBNL2, MCAM, MCTP2, MED28, MEGF9, MEX3B, MEX3D, MFAP2, MFAP5, MFSD2A, MGAT4A, MGAT5, MGAT5B, MICAL1, MICAL3, MICALL2, MICB, MINDY3, MLX, MMP11, MMP15, MMP2, MORF4L2, MOSPD1, MOSPD2, MROH6, MST1, MT-ND1, MT-ND2, MT-ND4, MT-ND4L, MT-ND5, MT1F, MT1X, MTSS2, MXRA8, MYCN, MYL4, MYMX, MYO1E, N4BP1, N4BP3, NAGA, NAGLU, NAV1, NBPF1, NCCRP1, NCOA1, NDFIP2, NDST1, NDUFA11, NEXN, NFASC, NFIL3, NFRKB, NID1, NID2, NOL10, NOTUM, NPAT, NPR1, NPTX2, NRIP1, NTN4, NUDT19, NUFIP2, NUP153, NUP155, NUP160, NUP58, NUS1, NXPH3, OAF, OBSL1, OCEL1, OSBPL6, OTUD3, OXA1L, P4HA1, P4HB, PAEP, PAG1, PAK2, PAN3, PAPPA, PAPPA2, PARD6G, PCGF2, PCOLCE2, PCP4L1, PCSK6, PDCD1LG2, PDE3B, PDE6H, PDIA4, PDIA5, PDS5A, PEDS1, PELO, PFKFB4, PHACTR2, PHETA2, PHLDA2, PHYHIP, PID1, PIGN, PIGS, PIK3AP1, PIM1, PIP5K1A, PIPOX, PITPNM1, PIWIL3, PLA2G7, PLAAT5, PLAC8, PLB1, PLCD4, PLEKHA1, PLEKHM3, PLIN4, PLOD1, PLOD2, PLOD3, PLTP, PLXDC2, PLXNA3, PLXNB2, POGLUT3, POLR2C, POMK, PON2, PPARG, PPFIBP2, PPIP5K1, PPIP5K2, PPM1N, PPME1, PPP1R12C, PPP1R15B, PPP1R3D, PPP4R4, PRCP, PRDM16, PRKAG2, PRKAR2B, PRKCZ, PRKD3, PRKG1, PRLR, PROCR, PRR14L, PRSS21, PRUNE2, PSG1, PSG2, PSG3, PSG5, PSG6, PTGDS, PTGES3, PTH1R, PTK2, PTK2B, PTPN3, PTPRF, PTPRS, PURB, PVR, PWP2, PXDC1, PXDN, PYCR1, QSOX1, RAB23, RAB30, RAB3B, RAB8B, RALBP1, RALGAPB, RANGRF, RAP1B, RAP1GAP, RAP2B, RARS2, RASGRF2, RBFOX2, RBL2, RBM24, RBPMS, RCC2, RCN2, RCOR2, RDH11, RECK, RELL2, REPS2, RIMBP3, RIOK3, RNF14, RNF146, RNF157, RPN2, RPRD1A, RPS11, RPS6KB1, RSBN1L, RTN4R, RYBP, RYR3, SAMTOR, SCAMP1, SCAND3, SCARA3, SCARF2, SCUBE1, SDAD1, SDC3, SEC14L1, SEC16A, SEC23IP, SEC24A, SEC24D, SEC61A1, SEC63, SEMA3C, SEMA3E, SEMA4B, SEMA4C, SEPTIN3, SEPTIN9, SERPINB1, SERPINB6, SERPINB9, SERPINE2, SESN3, SESTD1, SETD5, SFRP1, SFTPD, SH3D19, SH3GLB1, SH3PXD2B, SH3RF1, SHF, SHROOM4, SIDT2, SIPA1L2, SKIC3, SKP2, SLC10A7, SLC16A1, SLC16A2, SLC16A3, SLC16A4, SLC16A9, SLC19A2, SLC25A15, SLC25A19, SLC27A1, SLC29A1, SLC2A1, SLC2A10, SLC2A13, SLC30A2, SLC30A5, SLC33A2, SLC35F5, SLC36A1, SLC38A2, SLC39A8, SLC4A11, SLC4A7, SLC5A3, SLC6A11, SLC6A15, SLC6A17, SLC6A19, SLC6A2, SLC6A4, SLCO4A1, SMAD3, SMIM14, SNAI1, SNAPC3, SOS2, SOWAHD, SPARC, SPDYE10, SPIN4, SPON2, ST3GAL2, STAT2, STK17B, STMN1, STRA6, STXBP5, STYX, SUCO, SUPT20H, SUPT7L, SUSD2, SUV39H2, SVEP1, SYDE1, SYNE1, SYNE3, SYT17, SYVN1, TACR3, TANC2, TAP1, TAP2, TBC1D1, TBC1D22B, TBC1D4, TCEAL4, TCF7L2, TCP11L1, TCTN3, TDRD6, TEAD1, TEAD2, TECR, TET3, TFPI, TGFB1, TGFB2, TGFBR3, TGM2, TIAM1, TIMP2, TINAGL1, TLE5, TLE6, TLN1, TM2D1, TMC3, TMCO6, TMED7-TICAM2, TMEM120B, TMEM132A, TMEM134, TMEM135, TMEM184B, TMEM200A, TMEM258, TMEM45A, TMEM91, TNFAIP2, TNFRSF8, TNS3, TNS4, TP53I11, TPP1, TPP2, TRAF3, TRAF7, TRAK1, TRIB3, TRIM34, TSC22D3, TSPO, TSTD1, TTC3, TTC39C, TTYH3, TUB, TUBGCP2, TUG1, TWF1, UBASH3B, UBXN2A, UCKL1, UGDH, UPK3BL1, USP38, USP40, UXS1, VAMP2, VARS1, VASP, VCAN, VGLL3, VIRMA, VPS52, VRK3, VTA1, VTI1B, VWF, WASHC5, WBP11, WDR37, WIPF1, WIPI1, WNT7A, WRNIP1, WSB2, WWTR1, XPOT, XYLT1, YME1L1, YPEL2, ZBTB1, ZBTB10, ZDHHC8, ZFAND2A, ZFAND3, ZG16B, ZKSCAN1, ZMPSTE24, ZNF146, ZNF292, ZNF439, ZNF440, ZNF518B, ZNF652, ZNF740, ZPR1
Column: 41467_2024_45669_MOESM7_ESM.xlsx-Sheet1-Unnamed_9

Genes (732): A2ML1, ABCA1, ABCA3, ABCB1, ABCB11, ABCG1, ABLIM1, ACHE, ACTA1, ACTG2, ACVR1B, ADCY9, ADGRG1, ADGRL2, ADGRL3, ADHFE1, ADIRF, ADORA2A, AFAP1L2, AGPAT3, AIG1, AK4, AKAP12, AKAP6, ALDH1A3, ALDH4A1, AMIGO1, AMOT, ANGPT2, ANKEF1, ANKRD33B, ANKRD44, ANLN, ANXA3, AP1S3, AP3S2, APLP2, APMAP, APOBEC3B, APOBEC3C, APOE, APOL4, ARAP2, ARFGEF3, ARG2, ARHGAP18, ARHGAP35, ARRB1, ARRDC3, ASAP2, ASDURF, ASNS, ATF3, ATF5, ATP2A3, ATP2B4, ATP6V0E2, ATP8B1, AXL, B4GALNT3, BACE2, BARD1, BCAM, BDKRB2, BEND7, BHLHE40, BHLHE41, BICDL1, BID, BIRC3, BLOC1S2, BMAL1, BMP7, BMPR1A, BNIPL, BSPRY, BTBD3, BTN2A2, C17orf58, C19orf33, C1QTNF1, C6orf132, CA12, CACNA1C, CACNG4, CASP3, CAVIN1, CBX8, CCBE1, CCDC120, CCDC24, CCK, CCKBR, CCL28, CCL5, CCN1, CCND3, CD44, CD69, CD74, CD83, CD99, CDC25A, CDC50B, CDC6, CDCP1, CDIP1, CDK1, CDK18, CDK6, CENPF, CENPV, CEP295, CEP68, CERS4, CFD, CGN, CHRNB1, CITED4, CKAP5, CKS2, CLCC1, CLDN1, CLDN3, CLDN4, CLGN, CLIC5, CLIP2, CLTRN, CLU, CMTM7, CNBD2, CNGB1, CNN3, COL1A2, COL9A2, COLEC12, COX7C, CPAMD8, CPZ, CRACD, CRACR2B, CRB3, CREB3L1, CREG2, CRIM1, CSF3R, CST6, CSTA, CTSH, CUEDC1, CUZD1, CXCL16, CXCR5, CYP20A1, CYP2S1, CYP51A1, CYP7B1, CYSTM1, DAAM2, DAGLB, DBNDD1, DBNDD2, DCBLD1, DCDC2, DDAH1, DDHD1, DDIT3, DDR2, DEFB1, DEGS2, DENND1C, DENND2B, DEPDC1, DEPP1, DGKD, DHRS9, DIAPH3, DIPK1A, DLG3, DNMBP, DNMT1, DNMT3B, DPEP2NB, DPP4, DPYSL2, DSG1, DSG3, DTL, DTWD2, DUSP14, DUSP16, DUSP6, DYRK4, E2F2, ECHDC2, ECM1, ECT2, EDN1, EFHD1, EFR3B, EGLN3, EGR1, EID2, EIF4E3, ELOVL6, ENC1, ENPEP, ENPP1, ENPP4, ENTREP1, EPB41L1, EPB41L2, EPB41L4B, EPCAM, EPHA10, EPHX1, EPOP, EPS8, ERCC4, ERCC6L2, ERO1B, ESPN, EVPL, EXOG, EXPH5, F2R, F2RL1, F3, FABP7, FAM241B, FAP, FAT1, FAXC, FBLN2, FBLN5, FBXL16, FBXO25, FEZ1, FGF1, FGFR2, FILIP1, FILIP1L, FIP1L1, FLT1, FOSL1, FOXJ2, FOXO4, FRRS1L, FRY, FTH1, FUT3, FZD3, FZD5, GABARAPL1, GADD45B, GALNT11, GAREM1, GARIN1B, GAS6, GCLM, GCNT4, GDPD2, GJA1, GLIPR2, GMPR, GNG11, GOLGA1, GPAT3, GPR143, GPR160, GPR176, GPR27, GPR39, GPR87, GPRC5A, GPRC5B, GRM4, GSTO1, GTF2I, GULP1, GXYLT2, H3-3B, H3C14, H4C12, H4C8, HEY1, HIVEP2, HK2, HKDC1, HMGA1, HMGB2, HMGCS2, HOOK1, HSD11B2, HSD17B12, HSPA1A, HSPA1B, HSPB8, HTR1D, IL17RD, IL20RB, IL27RA, IL2RG, IL32, IL6R, ILDR1, INA, IQGAP2, IRS1, IRS2, ITGA2, ITGAM, ITGB4, ITGB6, IVL, JADE1, JAK2, JCAD, JPH2, JUN, KANK1, KATNBL1, KCNC4, KCNJ2, KCNK1, KCNK6, KHK, KIAA0040, KIF13B, KIF16B, KIT, KLB, KLF2, KLF7, KLHDC7B, KRT17, KRT80, LAMA1, LAMA3, LAMB3, LAMC2, LAMP3, LARGE2, LARP6, LDAF1, LETM2, LGALS14, LGALS16, LGALSL, LHFPL2, LIMS4, LIPC, LIPH, LITAF, LMOD1, LRATD2, LRP11, LRP2, LRP4, LRP5, LRRC75A, LRRN1, LSR, LURAP1L, LYPD2, MACC1, MAGI2, MANSC1, MAP1LC3B2, MAP7D2, MAPK8IP1, MAPKAPK3, MARCHF9, MARVELD2, MARVELD3, MATCAP2, MCM5, MCOLN2, MDM4, MED12L, MFHAS1, MFSD6, MIEF2, MIER3, MIF4GD, MME, MMP20, MOCS1, MPC2, MSANTD3-TMEFF1, MT1B, MT1E, MT1G, MT1H, MT2A, MUC15, MXD1, MYBL2, MYC, MYH14, MYL9, MYO16, MYO1D, MYO5C, MYO7A, MYORG, NANOS1, NAXE, NBL1, NCAPH, NCEH1, NCF2, NCMAP, NDUFS6, NEDD4L, NEDD9, NENF, NF2, NFATC2, NFE2L3, NFKBIA, NFKBIZ, NIBAN1, NIPA1, NOS3, NOTCH2NLC, NOTCH3, NPAS2, NPDC1, NPFFR2, NPPB, NQO1, NR1H3, NRK, NRP1, NT5C3A, NT5E, NTAN1, NUDT4, NUP210, NUPR1, NXN, OCLN, OLR1, OPHN1, OSBPL3, OSGIN1, OSGIN2, OTUB2, OXTR, P3H2, PADI2, PALM2AKAP2, PAPPA2, PARD6A, PARD6B, PATJ, PCGF5, PDE4D, PDGFA, PDIK1L, PDLIM1, PDLIM3, PHLPP2, PIGM, PIK3CD, PIK3IP1, PLA2G4C, PLAC1, PLAUR, PLCB4, PLCG2, PLCXD3, PLEKHA3, PLEKHA6, PLEKHA7, PLET1, PLK3, PLPP3, PLS1, PLSCR4, PMAIP1, PMEL, PODXL, POLE, PPL, PPM1H, PPP1R15A, PPP1R9A, PRAP1, PRICKLE1, PRICKLE2, PRKAA2, PRKACB, PRKX, PROM1, PRR5L, PRSS23, PRXL2A, PSEN2, PSG1, PSG11, PSG4, PSG8, PSG9, PSTPIP2, PTAFR, PTGR1, PTPRK, PWWP3B, QPCT, RAB11FIP4, RAB19, RAB36, RAB3B, RAD51, RAD54B, RARRES1, RASGRP1, RASSF2, RBBP8, RCAN1, REEP1, REEP4, REEP6, RELB, RESF1, RETREG1, RFFL, RFLNB, RGL1, RGMA, RGPD1, RHPN2, RIMS2, RIPOR2, RLBP1, RMI2, RND3, RNF125, RNF128, ROR2, RP2, RPS10-NUDT3, RRAGD, RTL6, RUMY2, RWDD2A, S100A13, S100A16, SAA1, SAA2, SAA2-SAA4, SAAL1, SACK1D, SACS, SAMD12, SCCPDH, SCD5, SCHIP1, SCRN1, SCUBE3, SDCBP2, SDSL, SEMA3B, SEMA6A, SERPINB8, SERPINE1, SFN, SGK1, SGK3, SGPL1, SH3GL3, SH3RF2, SHB, SHCBP1, SHROOM3, SIGLEC6, SIRPA, SIRPB2, SLBP, SLC16A13, SLC17A5, SLC1A4, SLC22A23, SLC25A23, SLC26A2, SLC27A2, SLC2A12, SLC31A2, SLC35B4, SLC40A1, SLC44A3, SLC45A4, SLC4A4, SLC52A1, SLC68A1, SLC7A4, SLC7A6, SLC7A7, SLC8A2, SLC9A7, SLC9A8, SLCO2A1, SLCO3A1, SLF1, SLK, SMPDL3A, SMURF2, SNX16, SNX29, SNX8, SOCS1, SORL1, SOWAHB, SOX15, SOX9, SPDYC, SPSB4, SPTAN1, SPTBN1, SPTLC2, SQOR, SQSTM1, SRSF5, SRXN1, ST14, ST6GALNAC1, STAP2, STC2, STEAP4, STOML1, STON2, STS, SULF2, SVIP, SYK, SYN1, SYN3, SYT1, SYTL5, TAC3, TACC3, TACSTD2, TAGLN, TBC1D16, TBL1X, TEAD4, TEF, TFE3, TFPI2, TGFBI, TGM1, THBS1, THSD7A, THUMPD3, TJP1, TKFC, TLCD4, TLR3, TLR7, TM7SF2, TM7SF3, TMC5, TMEM106C, TMEM125, TMEM140, TMEM144, TMEM170B, TMEM265, TMEM40, TMEM51, TMEM52B, TMEM71, TMOD1, TMPRSS2, TMX4, TNFRSF9, TOB1, TOE1, TOM1L1, TOP2A, TOP6BL, TOR4A, TP53INP2, TP63, TPRN, TPX2, TRIM16, TRIM2, TRIM29, TRIM44, TRIM8, TSPAN1, TSPAN15, TTC9, TTLL7, TUBA1A, TUBB2B, TWIST1, TXNIP, UACA, UCK2, UNC5A, UPK2, UPP1, USP2, USP28, USP53, UTRN, VASN, VGF, WNT10B, WNT5A, WNT6, WNT7B, WNT9A, WWC1, XPA, ZBED2, ZBTB43, ZDHHC14, ZDHHC2, ZFHX4, ZMYND11, ZNF121, ZNF165, ZNF367, ZNF473, ZNF566, ZNF75A
Column: 41467_2024_45669_MOESM7_ESM.xlsx-Sheet1-Unnamed_10

Genes (953): AACS, AADACL3, ABCA7, ABCC10, ABLIM2, ACAN, ACOX2, ADA, ADAM15, ADAM19, ADAM22, ADAM8, ADAMTS20, ADAMTS4, ADAMTSL4, ADAP2, ADGRB2, ADGRG6, ADH5, AFAP1, AFAP1L1, AGPAT4, AIF1L, AJAP1, AK5, AKAP19, AKT1, ALDH2, ALDH3B1, ALPP, AMDHD2, AMIGO2, AMPD2, AMZ1, ANGPTL4, ANKDD1A, ANKRD13A, ANKRD24, ANKRD50, ANKRD53, ANO7, ANPEP, ANTXR2, AP3S1, AP5B1, APAF1, APBB1IP, APCDD1, APLP1, APOBR, APOL6, AQP9, ARHGAP10, ARHGAP28, ARHGAP31, ARHGAP33, ARHGDIB, ARHGEF10, ARHGEF16, ARHGEF2, ARHGEF7, ARID3A, ARL14EPL, ARL6IP6, ARNT, ARPC1B, ARPIN, ARSA, ARSK, ASAP3, ASCC2, ASCL2, ASIC1, ASMTL, ASPH, ASPHD2, ATG4C, ATOH8, ATOSB, ATP11C, ATP2B1, ATP7B, AXIN1, B2M, B3GNT7, B4GALT7, BAIAP2L1, BAK1, BCAR3, BDH2, BEAN1, BEST3, BGN, BICD2, BMF, BMP4, BNC1, BRICD5, BTBD10, BTN3A2, C18orf54, C1QTNF12, C1QTNF6, C8G, CA2, CACNB3, CADM2, CALD1, CALHM2, CALHM3, CALM3, CAMK2N1, CAPG, CARD6, CARM1, CASTOR1, CATSPERZ, CAV1, CAV2, CAVIN3, CAVIN4, CBL, CCDC134, CCDC80, CCDC88A, CCNB1, CCNE1, CCNG2, CCNYL1, CCR1, CD151, CD276, CD7, CDC42EP1, CDC42EP5, CDC42SE2, CDK17, CDK7, CDKN1C, CEBPB, CENPX, CGNL1, CHD1L, CHD3, CHMP1B, CHN2, CHRM5, CHRNE, CHST10, CHST11, CHST14, CHST7, CIITA, CILP2, CIMAP1B, CISH, CKAP4, CLEC11A, CLEC7A, CLN5, CLSTN3, CMKLR2, CMPK2, CMTM3, CMTM4, CNN2, CNTNAP3B, COL15A1, COL21A1, COL27A1, COL4A1, COL4A2, COL5A1, COL5A2, COL9A3, COLGALT1, COMMD6, COMTD1, COPZ2, CORO7, CPED1, CPM, CPNE8, CPS1, CPT1A, CPXM1, CRABP2, CRCT1, CRISPLD1, CROCC, CSGALNACT2, CSH1, CSH2, CUX1, CXCR4, CXXC5, CYFIP2, CYP26B1, CYS1, DAW1, DCBLD2, DCXR, DDX60L, DECR2, DEF6, DEFA1, DENND1A, DENND2A, DEPDC7, DFFB, DHRS3, DHX57, DIO2, DIPK1B, DKK3, DLK2, DLX5, DLX6, DNAAF9, DNASE1L1, DNM2, DNMT3L, DOCK5, DPPA4, DSEL, DTX3L, DTX4, DUOX1, DUOXA1, DUSP23, EDEM2, EEF1A2, EFEMP1, EFHD2, EFNA1, EFNA4, EFNB1, EHBP1, EHD3, EHMT2, EIF2AK2, EIF4EBP1, ELAVL2, ELF4, ELOVL2, ENDOU, EOGT, EPHB2, EPHB3, EPOR, EPSTI1, ERBB2, ERGIC1, EVI5L, EVL, EXTL2, EXTL3, FAAP20, FABP5, FAM110A, FAM110B, FAM117A, FAM162B, FAM163A, FAM171A2, FAM174B, FAM78A, FAM81A, FAM89A, FAM8A1, FAT2, FBLIM1, FBXL17, FBXL8, FERMT1, FERMT2, FES, FGD3, FGFR1, FGFR3, FGFRL1, FHL2, FHL3, FHOD3, FIGNL2, FJX1, FKBP7, FLRT3, FLT4, FN1, FOS, FOSL2, FOXJ3, FOXO1, FRMD3, FRYL, FSCN1, FSTL1, FSTL3, FYB1, GAA, GALC, GALK1, GALM, GALNT1, GAS2L1, GAST, GCH1, GCM1, GCN1, GCSH, GFUS, GGA2, GGTA1, GJA5, GJB7, GLIPR1, GLRX5, GMIP, GNB5, GNG4, GOLGA6L9, GOLIM4, GPATCH11, GPBAR1, GPC4, GPR132, GPR146, GPR150, GPR32, GPR78, GPX8, GRB2, GRIN2D, GRK3, GRK4, GRK5, GSDMD, GTPBP2, GYG2, H6PD, HAGHL, HAPLN3, HAS3, HAUS7, HBZ, HCAR1, HCAR3, HCFC1R1, HDAC10, HEATR5B, HELZ2, HEPH, HEYL, HINT1, HIP1, HIP1R, HLA-C, HLA-E, HLA-G, HLTF, HNF4G, HPGD, HPSE, HS3ST1, HS3ST3B1, HS6ST1, HSPG2, HTRA1, HTRA4, HUNK, HYCC1, ICA1L, ID4, IDH1, IDH2, IFI30, IFIT3, IFIT5, IFNAR2, IGF2, IGFBP2, IGFL3, IGSF3, IGSF8, IKBIP, IL10RA, IL13RA1, IL1R1, IL20RA, IL2RB, IL6ST, ING1, INPP4B, INPP5B, INTU, IQSEC1, IQSEC2, IRF2BPL, IRF7, IRF9, ISG15, ISM2, ISOC2, ITGA1, ITGA5, ITGB1, ITGB8, ITLN1, ITM2C, ITPA, ITSN2, JAG2, JAM2, JAM3, JAZF1, KANK4, KCNE3, KCNF1, KCNK12, KCNK4, KCNN1, KCTD12, KDELR3, KIAA1671, KIF12, KISS1R, KLF13, KLHL2, KLHL30, KLHL5, KRT19, KRT81, KRT86, L2HGDH, L3MBTL1, LAMA4, LDLRAD3, LGALS1, LGALS3, LGALS3BP, LHFPL6, LIMS1, LIMS2, LIN28A, LIPA, LIX1L, LLGL1, LMO2, LOXL1, LOXL2, LPCAT1, LPCAT2, LPGAT1, LRFN4, LRRC24, LRRC3, LRRC32, LRRC45, LRRC8C, LRRFIP1, LTBP1, LTBP4, LTN1, LVRN, LY6E, LY6K, LZTS1, MAFA, MAG, MAGED2, MAGED4, MAGED4B, MAMDC2, MAN1B1, MAN2C1, MAP1A, MAP3K12, MAP3K5, MAP3K6, MAP4K5, MAP7D3, MAPK12, MAPK8IP2, MAPKBP1, MARVELD1, MATCAP1, MCAM, MCTP2, MEGF9, MEX3B, MEX3D, MFAP2, MGAT2, MGAT5, MGAT5B, MICAL1, MICAL3, MICB, MLX, MMP11, MMP14, MMP2, MMP25, MORF4L2, MOSPD3, MPHOSPH9, MPST, MRC2, MRLN, MROH6, MSI1, MSRB3, MST1, MTCL2, MTSS2, MUCL1, MX1, MXD4, MXRA8, MYCL, MYCN, MYH10, MYH6, MYL4, MYMX, MYO10, MYO18A, MYO1B, MYO1E, MYPOP, MYRF, N4BP3, NAGLU, NAV1, NCALD, NCCRP1, NCKAP5L, NCOA1, NCS1, NDST1, NECAB3, NES, NEXN, NFASC, NFATC1, NFYB, NGFR, NHS, NID2, NIPAL2, NLGN1, NLGN2, NME4, NNMT, NOS2, NOTCH2, NOTUM, NPAS1, NPR1, NPTX2, NRIP1, NRXN2, NT5DC2, NTN4, NUDT18, NUP153, NUP160, NXPH3, OAS2, OLFML1, P2RX2, P2RX4, P3H1, P4HA1, P4HA2, PAG1, PALLD, PALM, PAM, PARD6G, PARP10, PARP12, PARP9, PARVB, PCDHGB7, PCGF2, PCOLCE2, PCP4L1, PCSK1N, PCSK5, PCSK6, PCYOX1L, PDCD1LG2, PDE3B, PDE4A, PDE6H, PDGFRL, PDIA2, PDIA5, PDK1, PDLIM5, PELO, PFKFB4, PFN1, PGF, PGGHG, PGM2L1, PHETA2, PI4KA, PID1, PIK3CB, PIP4P2, PIP5KL1, PIPOX, PITPNM1, PITX1, PKD2, PKDCC, PKN1, PKP4, PLA2G10, PLA2G6, PLA2G7, PLAAT5, PLAC8, PLB1, PLCD1, PLCD4, PLCE1, PLEKHG4B, PLEKHG6, PLIN4, PLK2, PLOD1, PLOD2, PLOD3, PLPPR2, PLPPR3, PLSCR1, PLSCR3, PLTP, PLXDC2, PLXNB2, PLXND1, PM20D2, PML, POF1B, POFUT2, POFUT4, POGLUT2, PON2, PPARG, PPFIA3, PPFIBP2, PPIA, PPM1J, PPM1L, PPM1N, PPP1R14B, PPP1R18, PPP4R4, PRCP, PRICKLE3, PRKAR2B, PRKD3, PRKG1, PROCR, PROS1, PRPS1, PRSS21, PRSS22, PRSS41, PRUNE2, PSMB8, PSMB9, PTGDS, PTGER3, PTH1R, PTK2B, PTMS, PTPN3, PTPRE, PTPRF, PTPRS, PXDN, PXN, PYCR1, PYGL, QSOX1, RAB20, RAB30, RAB3C, RAC3, RALBP1, RAP2A, RAP2B, RASGRF2, RBFOX2, RBM24, RBM38, RBPMS, RCC2, RCN3, RECK, REPS2, RERE, RET, RFPL4B, RGS14, RGS16, RHBDL1, RIGI, RILPL1, RIMBP3B, RNF146, RNF157, ROCK1, ROGDI, RPL13, RPL18A, RPS6, RPS6KA1, RSU1, RTL8B, RTL8C, RTN2, RTN4R, RXRA, SAMD1, SARM1, SASH1, SBSN, SCARA3, SCARF2, SCUBE1, SDF4, SDK2, SELENOM, SEMA3C, SEMA3E, SEMA4B, SEMA4C, SEMA4F, SEMA6B, SEPTIN10, SEPTIN11, SEPTIN2, SEPTIN3, SEPTIN9, SERPINB1, SERPINB6, SERPINB7, SERPINE2, SFRP1, SFTPD, SGCB, SH2B2, SH2D3A, SH3BGRL3, SH3BP1, SH3PXD2A, SH3PXD2B, SH3RF1, SHF, SHROOM4, SIGMAR1, SKIC3, SKIDA1, SKP2, SLC15A3, SLC16A2, SLC16A9, SLC1A1, SLC25A15, SLC25A19, SLC25A29, SLC26A6, SLC27A1, SLC27A3, SLC29A1, SLC2A10, SLC2A13, SLC36A1, SLC38A12, SLC39A4, SLC39A6, SLC4A7, SLC5A5, SLC6A11, SLC6A17, SLC6A19, SLC6A2, SLC6A4, SLC8A3, SLCO4A1, SLFN12, SLFN5, SLURP2, SMAD3, SMARCC1, SMIM1, SMTN, SNAI1, SNTB1, SNTB2, SNX7, SOAT1, SORCS2, SOS2, SOWAHC, SOWAHD, SOX12, SOX4, SP110, SPAG1, SPARC, SPATA20, SPATA22, SPIN4, SRD5A3, SRPX, ST3GAL2, ST6GAL1, ST6GALNAC2, ST6GALNAC4, ST8SIA1, STARD3NL, STAT1, STAT2, STEAP1, STK17A, STK26, STMN1, SULT1A1, SULT1A2, SUV39H2, SYBU, SYDE1, SYNE1, SYNE3, SYT17, SYT8, SYT9, TACR3, TAF5L, TAGLN2, TANC2, TAP1, TAP2, TBC1D1, TBC1D4, TCEAL1, TCEAL4, TCF7L1, TCF7L2, TDRD6, TEAD1, TEAD2, TECPR1, TET3, TGFB2, TIMP1, TLN1, TMC3, TMEM132A, TMEM134, TMEM14A, TMEM164, TMEM165, TMEM184A, TMEM200A, TMEM256, TMEM45A, TMEM91, TMSB10, TNFAIP2, TNFRSF18, TNFRSF8, TNNI2, TNNT1, TOGARAM2, TOM1L2, TP53I11, TP73, TPGS2, TPM1, TPM2, TPP2, TRAF4, TRIL, TRIM14, TRIM38, TRIM6, TRIM6-TRIM34, TRIM65, TRIM69, TRIQK, TRO, TSC22D3, TSKU, TSPO, TTC3, TTC39C, TTYH3, TUB, TUBA1C, TUBB, TUBB6, TYMP, U2AF1, UBA7, UBASH3B, UBE2L6, UBP1, UBTD1, UNC93B1, USP18, USP32, UXS1, VARS1, VASP, VAV2, VAX2, VCAN, VEPH1, VKORC1, VOPP1, VPS33B, VWF, WDR86, WIPF1, XRCC4, XYLT1, YBEY, YEATS2, ZBTB10, ZC3H12B, ZDHHC8, ZFP42, ZG16B, ZNF124, ZNF213, ZNF275, ZNF331, ZNF358, ZNF395, ZNF439, ZNF488, ZNF532, ZNF608, ZNF641, ZPLD1
Column: 41467_2024_45669_MOESM7_ESM.xlsx-Sheet1-Unnamed_11

Genes (65): ADM, ASCL2, BIRC5, C1QTNF6, CCNA2, CCNB1, CDH2, CSF3R, CTNNB1, CYP11A1, DEPDC7, DIO2, DLX5, DLX6, DUSP9, EGFR, ELF5, ERVW-1, EZR, FN1, FZD5, GAPDH, GATA2, GDF15, HAPLN3, HLA-G, HPGD, HSPB8, IFI6, INHA, INSL4, ISM2, ITGA1, ITGA5, ITGA6, KRT17, KRT18, KRT23, LRP5, MMP2, MMP9, MSX2, MYCN, NEXN, NOTUM, NRIP1, NUSAP1, PAGE4, PRC1, PSG1, PTPRF, S100P, SDC1, SERPINE2, SLC2A1, SNAI1, SPINT2, TEAD4, TFAP2C, TMEM40, TP63, VGLL1, VIM, ZNF439, ZWINT
Column: 41467_2024_45669_MOESM9_ESM.xlsx-Sheet1-Supplementary_Data_6_Primers_used_for_qPCR

Paper: PMC10861538 (part 7 of 7)
